Paper: PMC10741879
Gene lists read by software from the paper's tables and supplementary files (Rummagene). Names were converted to human gene symbols, whatever the organism studied; row order is not kept.

Column: cancers-15-05795.nxml--Gene
Caption: CCL7, and CCL8 increased remarkably, while CCL3 presented a decreased expression pattern (Figure 4B, **Table 3**)  RNA sequencing analysis of M2-macrophage-related chemokines in macrophages treated with lactate for 24 hCCL2CCL3CCL7CCL8CCL13CCL15CCL23MIF
Genes (14): CCL13 CCL15 CCL2 CCL23 CCL3 CCL7 CCL8 CD163 CD86 CLEC10A IL6 LAMP2 LDHA MIF

Column: cancers-15-05795.nxml--Symbol
Genes (8): CCL13 CCL15 CCL2 CCL23 CCL3 CCL7 CCL8 MIF
